Paper: PMC12302345
Source: Rummagene, which extracts columns of genes from supplementary tables. Genes are given as human symbols even where the study used another organism, and not in the table's order.

Column: mmc3.xlsx-Table_S5-Bile_acid_biosynthesis
Genes (6): ACOX2, AKR1C4, AKR1D1, BAAT, SCP2, SLC27A5

Column: mmc3.xlsx-Table_S5-Unnamed_2
Genes (5): ACOX2, AKR1C4, CYP27A1, SCP2, SLC27A5

Column: mmc3.xlsx-Table_S5-Phenylalanine_and_tyrosine_metabolism
Genes (7): COMT, DDC, GOT1, HPD, MAOA, PAH, TAT
